Paper: PMC12645278
Source: Rummagene, which extracts columns of genes from supplementary tables. Genes are given as human symbols even where the study used another organism, and not in the table's order.

Column: RA-015-D5RA07359F-s001.pdf-8-Unnamed_0
Genes (8): RPS16, RPS17, RPS18, RPS19, RPS20, RPS21, RPS23, RPS24

Column: RA-015-D5RA07359F-s001.pdf-9-S25; RA-015-D5RA07359F-s001.pdf-14-S25
Genes (5): FAU, RPS26, RPS27, RPS28, RPS29

Column: RA-015-D5RA07359F-s001.pdf-11-Unnamed_0
Genes (8): RPS15, RPS16, RPS17, RPS18, RPS19, RPS20, RPS21, RPS23

Column: RA-015-D5RA07359F-s001.pdf-12-Unnamed_0
Genes (7): FAU, RPS24, RPS25, RPS26, RPS27, RPS28, RPS29

Column: RA-015-D5RA07359F-s001.pdf-13-S14
Genes (9): RPS15, RPS16, RPS17, RPS18, RPS19, RPS20, RPS21, RPS23, RPS24

Column: RA-015-D5RA07359F-s001.pdf-15-S14
Genes (7): RPS15, RPS16, RPS17, RPS18, RPS19, RPS20, RPS21

Column: RA-015-D5RA07359F-s001.pdf-16-S22
Genes (6): RPS23, RPS24, RPS25, RPS26, RPS27, RPS28

Column: RA-015-D5RA07359F-s001.pdf-17-Unnamed_0
Genes (10): RPS17, RPS18, RPS19, RPS20, RPS21, RPS23, RPS24, RPS25, RPS26, RPS27

Column: RA-015-D5RA07359F-s001.pdf-19-Unnamed_0
Genes (10): FAU, RPS20, RPS21, RPS23, RPS24, RPS25, RPS26, RPS27, RPS28, RPS29
